Paper: PMC9894856
Gene lists read by software from the paper's tables and supplementary files (Rummagene). Names were converted to human gene symbols, whatever the organism studied; row order is not kept.

Column: 41467_2023_36160_MOESM4_ESM.xlsx-Figure_3A-Gene
Genes (496): ACACA, ACAD10, ACADVL, ACOT2, ACSF2, ACSL5, ACTN1, ACVR1B, ACVR1C, ACVR2A, ADAR, ADD1, ADORA2A, AFDN, AHR, AKT1, AKT2, ALDH3A2, ALDH8A1, ALDOA, ALDOC, APC, ARAF, ATG14, ATG7, ATP5MF, ATP5MG, ATP5PD, ATP6V1F, AURKA, BATF, BATF3, BCL2, BCL2L1, BCL6, BID, BTBD6, BUB1, CALM1, CASP3, CASP8, CBR4, CCL1, CCL17, CCL18, CCL22, CCL23, CCL28, CCL5, CCNC, CCR2, CCR4, CCR5, CCR6, CCR7, CCR8, CD19, CD244, CD247, CD27, CD274, CD28, CD300C, CD33, CD38, CD3D, CD3E, CD3G, CD4, CD40, CD40LG, CD6, CD68, CD69, CD7, CD80, CD84, CD86, CD8A, CD8B, CD9, CD96, CD99, CDC26, CDC42, CDKN1A, CEACAM1, CHMP3, CHMP4A, CIITA, CISH, CKAP5, CMIP, COX16, COX19, COX4I1, COX5B, COX6B1, COX6C, COX7A2, COX7B, COX7C, COXFA4, CPT1A, CPT1B, CREB1, CRLF2, CS, CSF2, CTLA4, CTNNA1, CTNNB1, CTNND1, CTSD, CTSW, CX3CR1, CXCL8, CXCR3, CXCR4, CXCR6, DAP3, DDIT4, DECR1, DGLUCY, DHFR2, DHRS4, DIABLO, DOCK2, DUSP1, DVL2, EGR1, ENTPD1, EOMES, ERAP2, FAS, FASLG, FASN, FH, FKBP1A, FLCN, FNIP1, FOS, FOSB, FOXO1, FOXP3, FYN, GADD45B, GART, GATA3, GFER, GFM1, GLS, GNAI2, GNG10, GNLY, GOT1, GPI, GRK2, GRPEL1, GZMA, GZMB, GZMH, GZMK, GZMM, HACD4, HADHB, HAVCR2, HDAC7, HDAC8, HIF1A, HK2, HLA-DRA, HLA-DRB1, HLA-E, HMGCR, HSPA9, HSPE1, ICAM1, ICOS, ICOSLG, ID2, IDH3A, IFI30, IFI35, IFI6, IFITM3, IFNAR1, IFNG, IFNGR1, IFNGR2, IKBKE, IKZF2, IKZF4, IL10RA, IL12A, IL12RB1, IL12RB2, IL13, IL15, IL16, IL17F, IL18BP, IL21R, IL22, IL23A, IL26, IL2RA, IL2RB, IL2RG, IL32, IL3RA, IL4, IL4R, IL5, IL6R, IL6ST, IL7, IL7R, IRF1, IRF3, IRF4, IRF5, IRF7, IRF9, ISG15, ITGAM, ITGB2, JAK1, JAK2, JUN, JUNB, KLRB1, KLRD1, KLRG1, KLRK1, KYAT1, LAG3, LAIR1, LAMP1, LAMP2, LAMTOR1, LAT, LCK, LDHA, LEF1, LIF, LILRA1, LPAR6, LTA, LTB, MAF, MAGED1, MAML2, MAML3, MAP2K2, MAP2K7, MAP3K14, MAP3K7, MAPK3, MAX, MCAT, MDFIC, MDH2, MFN2, MICOS10, MID1IP1, MIF, MKI67, MPC2, MR1, MS4A1, MT2A, MTCP1, MTHFD1, MTHFD1L, MTHFD2, MTHFR, MTHFS, MTOR, MX1, MYC, NAA20, NBL1, NCAM1, NCAPD2, NCAPG2, NCAPH, NCOR2, NCR3, NDUFA1, NDUFA2, NDUFA6, NDUFAB1, NDUFB9, NEDD8, NEK2, NFAT5, NFATC1, NFATC2IP, NFIL3, NFKB2, NFKBIA, NKG7, NME1, NME2, NMT1, NOD2, NOTCH1, NOTCH2, NPRL3, NR3C1, NRF1, NSD2, NT5E, OAS1, OAS2, OAS3, OASL, OAT, OMA1, OPA1, OXSM, PARP1, PCCA, PCK2, PDCD1LG2, PDHA1, PDK1, PDK3, PECAM1, PFKFB4, PFKL, PFKP, PGAM1, PGK1, PHGDH, PIDD1, PIK3C3, PIK3R1, PIK3R2, PIK3R3, PKM, PLCB2, PLCB3, PLCG1, PML, PPARA, PPARD, PPAT, PPIA, PPP2R5D, PPP3CA, PPT2, PRDM1, PRF1, PRICKLE3, PRKAB2, PRKCB, PRKCD, PSAT1, PSMA2, PSMA3, PSMA6, PSMB10, PTCD1, PTGDR2, PTGER2, PTGER4, PTK2B, PTPN6, PTPRC, PYCR1, PYCR2, PYCR3, RAC2, RAE1, RAI1, RARG, RBX1, RDH10, RDH14, RDH5, RELA, RNASEL, RORA, RORC, RPL23, RPL3, RPTOR, RUNX3, SCD, SDHB, SEC22B, SELL, SELPLG, SERINC1, SERINC3, SERPINB9, SGK3, SGO2, SH2D1A, SH3BP2, SHMT1, SHMT2, SIK1, SKP1, SLAMF6, SLAMF7, SLC25A20, SLC25A6, SLC27A3, SLC2A1, SLC2A11, SLC3A2, SLC7A5, SMAD2, SMAD3, SMAD5, SMARCA4, SMC2, SMURF1, SOCS2, SOCS4, SOCS5, SOS2, SP100, SPIB, SRR, STAM, STAT1, STAT2, STAT3, STAT4, STAT5A, STAT5B, STAT6, STK11, TAOK2, TBX21, TCF7, TET2, TFAM, TFB2M, TFDP1, TFRC, TGFB1, TGFBR1, TGFBR2, TGIF2, TICAM1, TIGIT, TIMM17A, TIMM23, TIMP1, TKT, TNF, TNFRSF10B, TNFRSF11A, TNFRSF18, TNFRSF4, TNFRSF9, TNFSF13B, TNFSF9, TOLLIP, TOMM6, TOX, TP53, TPR, TRAF3, TRAF5, TRAF6, TRAT1, TRIM22, TRIM25, TRIM26, TRIM33, TRIM34, TSC2, TYK2, TYROBP, UBA5, UBE2F, UBE2I, UBE2V1, UQCR10, UQCRQ, USP15, USP18, VAV1, VAV3, VSIR, WAS, WDR45, XAF1, ZAP70, ZBTB16

Column: 41467_2023_36160_MOESM4_ESM.xlsx-Figure_4E-Unnamed_1
Genes (51): A2M, APCS, APOA4, APOC2, APOC3, ATP6V1G1, BLVRB, BRME1, C3, CAPG, CCL5, CD59, CD82, CFB, CP, CST7, CSTB, F2, FN1, GABPA, GC, GNLY, GNPDA1, GON4L, GSN, GZMB, GZMH, GZMM, HLA-B, HLA-DRA, HLA-DRB1, ITIH2, ITIH4, ITM2A, LAPTM5, LUM, NPC2, NUCB1, ORM1, ORM2, PEPD, PRF1, RRAGC, SAA4, SERPINA1, SERPINA3, SERPINC1, SERPIND1, SLC35F6, TCIRG1, VTN

Column: 41467_2023_36160_MOESM4_ESM.xlsx-Figure_4E-Unnamed_8
Genes (255): ALDOA, ANXA7, API5, ARHGDIB, ARL6IP5, ASNS, ATP2A2, BABAM1, BLMH, CACYBP, CAD, CALM2, CAPN2, CCAR1, CCNA2, CCS, CCT3, CCT4, CCT5, CCT7, CCT8, CD4, CDC37, CDC42, CELF2, CHMP1B, CHORDC1, CISD2, CLEC16A, CLPTM1, CNP, COMT, COTL1, COX4I1, CSK, CSTF1, CTCF, CYC1, DDOST, DDT, DDX46, DHX15, DIAPH1, DNAJA2, DR1, DTD1, DYNLL1, EEF1A1, EEF1G, EEF2, EIF2S3, EIF3F, EIF3G, EIF3H, EIF3I, EIF3K, EIF4A3, EIF4E, EIF4H, EIF5A, EIF5B, EMD, EZR, FBL, FDPS, FXR1, GAPDH, GATAD2B, GDI2, GLRX3, GNL1, GRB2, GSPT1, GSTO1, GTPBP4, H1-10, HDAC1, HDGF, HEATR1, HMOX2, HNRNPA2B1, HNRNPC, HNRNPH1, HNRNPK, HNRNPL, HNRNPM, HNRNPR, HNRNPU, HPRT1, HSP90AB1, HSPA4, HSPA9, HSPH1, HTATSF1, IARS1, IDI1, IFI16, IMPDH2, IPO7, ITGB1, KARS1, KHSRP, KRAS, LDHB, LPXN, LRCH4, LRPPRC, LRRC59, LSP1, MAD2L1, MAGT1, MANF, MBNL1, MFAP1, MKI67, MRPL12, MYG1, MYO1G, NAA10, NAA15, NARS1, NASP, NECAP2, NME2, NUBP2, NUCKS1, NUDT5, NUP37, NUP85, NUP98, PAFAH1B1, PAK2, PARK7, PCBP2, PCMT1, PDAP1, PFDN1, PGAM1, PGRMC1, PNP, PPIA, PPIF, PPP6R1, PRDX1, PRDX2, PRKDC, PRMT5, PRPF19, PRPS2, PSKH1, PSMA6, PSMB7, PSMB8, PSMC1, PSMD13, PSMD14, PSPC1, PTGES2, PTGES3, PWP2, RAB27A, RAC2, RACK1, RANBP1, RBM25, RNH1, RNPS1, RPA2, RPL10A, RPL12, RPL18A, RPL21, RPL27, RPL3, RPL35, RPL4, RPL7A, RPL8, RPL9, RPLP1, RPS15A, RPS20, RPS21, RPS24, RPS3, RPS3A, RPS6, RPS6KA3, RPS8, RTCB, RTF1, RTRAF, RUVBL2, S100A6, SACM1L, SAP18, SDHD, SEC11C, SF3A2, SF3B2, SH2D1A, SLC1A5, SLC25A3, SLC2A3, SMS, SNRNP70, SNRPC, SNRPF, SNRPG, SPOUT1, SRPRB, SRSF11, SSB, STMN1, SUB1, SUCLG1, SUMO1, SUPT16H, TARS1, TCP1, TES, TEX10, TKT, TNPO1, TOMM70, TPM4, TPT1, TPX2, TSLIG3A, TUBB4B, TUBG1, TXN, TXNL4A, U2AF1, U2AF2, U2SURP, UBA2, UBE2I, UBE2L3, UBE2O, USP10, USP14, VARS1, VASP, VCL, VCP, VIM, WDHD1, WDR11, WDR36, WDR77, WIPF1, XRCC5, YWHAG, ZRANB2

Column: 41467_2023_36160_MOESM4_ESM.xlsx-Supp_Figure_3A-Unnamed_1
Genes (56): ALDOC, ATP6V1F, AURKA, BATF, BATF3, CALM1, CCL1, CCL18, CCL23, CD3G, CD86, CDC26, CEACAM1, CTLA4, CX3CR1, CXCL8, CXCR4, DDIT4, DOCK2, ENTPD1, FASN, FLCN, FNIP1, FOXP3, GART, GOT1, GZMK, HLA-DRA, HSPA9, ICAM1, ICOS, IL2RA, IL2RB, IRF1, IRF5, JUN, LAMTOR1, MS4A1, NCAM1, NCAPD2, NEK2, NME2, NSD2, PCCA, PDCD1LG2, PML, PPP2R5D, PSMA6, RELA, RUNX3, SOCS4, SOCS5, TAOK2, TOLLIP, VSIR, WAS

Column: 41467_2023_36160_MOESM4_ESM.xlsx-Supp_Figure_4E-Unnamed_1
Genes (255): ACAA2, ACOT7, ACOT9, ACTB, ACTL6A, ACTR2, ACTR3, ADD3, ADH5, ADSS2, AIMP1, AIP, AKNA, AKR1A1, AKT1, ALOX5AP, ANKRD44, ANXA1, AP1B1, APBB1IP, APEX1, APOBEC3C, ARCN1, ARF6, ARGLU1, ARHGAP45, ARHGDIA, ARHGEF1, ARPC1B, ARPC3, ARPC4, ATIC, ATP1A1, ATP2B4, ATXN2, BAX, BCAP31, BCAT2, BIN2, BPNT1, BRIX1, BYSL, CAPN1, CAPNS1, CBR1, CD3G, CD47, CD48, CDK6, CFL1, CHMP2A, CHMP6, CLIC1, CLIP1, CLPP, CLTC, COX5B, COX6B1, COX6C, COXFA4, CRIP1, CS, CSNK2A2, CSRP1, CTR9, CTSA, CYRIB, DCTN5, DDX42, DECR1, DHCR24, DOCK2, EFTUD2, EIF3M, EMC2, ERAP1, ESD, EXOSC4, FECH, FERMT3, FLNA, GART, GDI1, GET3, GIGYF2, GIMAP4, GLO1, GLOD4, GMDS, GNAI2, GNG2, GORASP2, GRAP2, GRHPR, GYG1, GZMA, HADHB, HBS1L, HNRNPA0, ITGAL, ITGB2, ITPA, KRT2, KYAT3, LAP3, LARP7, LCP1, LEMD2, LRBA, LUC7L3, M6PR, MACROH2A1, MAN2B1, MAP4, MAPK1, MCM3, MCM7, MDH1, ME2, MRPS23, MRPS9, MT-CO2, MYH9, MYL12B, MYLK3, MYO1F, MYO9B, NAP1L4, NCKAP1L, NDUFA10, NDUFS2, NDUFV1, NIBAN2, NOC2L, NONO, NSF, NUP62, NUTF2, PAPSS1, PARVG, PCBP1, PCID2, PCNA, PCYT1A, PDCD4, PDIA3, PGLS, PGP, PIK3CD, PITPNB, PLP2, PMPCA, POLDIP3, POLR2B, POLR2C, PPIG, PPP1CA, PPP1CB, PPP2R1A, PRDX5, PREB, PRIM1, PRKAR1A, PRPF38A, PSAP, PSD4, PSMB1, PSMD9, PSTPIP1, PTPN6, PTPN7, PTPRC, PYCARD, PYGB, PYHIN1, RAB18, RAB1B, RAB7A, RAB8A, RAD23B, RANBP3, RAP1A, RB1, RCC1, RCN2, RGS10, RNF20, RO60, RPS13, RPS17, RRBP1, RUFY1, SAE1, SAMSN1, SBF1, SEC22B, SEC23IP, SEC31A, SEC61A1, SERPINB1, SERPINB9, SF3A3, SH3BP1, SH3GLB1, SH3GLB2, SHMT1, SKIC8, SLC25A6, SMARCA5, SNRPB, SNRPE, SNU13, SNX1, SNX17, SNX2, SNX5, SOD1, SON, SPC25, SQOR, SRSF3, SSRP1, ST13, STK10, STK4, STXBP2, TAGLN2, TAP1, TAP2, TBC1D8B, TLN1, TMEM214, TOMM34, TOP1, TPMT, TRIM25, TRPV2, TSNAX, TUBB, TXNDC17, TXNDC5, UBE2M, UMPS, USP5, VAMP8, VAPB, VAV1, VBP1, VPS25, WAS, WDR1, XPO1, YKT6, YWHAB, ZNF207

Column: 41467_2023_36160_MOESM4_ESM.xlsx-Supp_Figure_4E-Unnamed_8
Genes (64): A1BG, AFM, AHSG, ALB, AMBP, APOA1, APOA2, APOB, APOC1, APOD, APOH, APOL1, ARID4A, AZGP1, BRCC3, C4BPA, CBFB, CD99, CHMP4B, CLU, CNBP, COPG2, CTDP1, CTSS, DEK, DERL1, DNAAF1, DRG2, EFL1, FKBP5, GSR, HBA1, HBB, HLA-C, HOOK3, HP, HPX, ICAM1, INS, KGD4, KIFC1, KNG1, KRT81, KRT9, LRG1, MMUT, MRE11, NCBP2, NDST1, PGLYRP2, PLG, PPA2, RBM22, RBM34, SCRIB, SERPINA7, SLC25A11, TBK1, TF, THOC1, TMEM97, TOMM6, TTR, ZBED1

Column: 41467_2023_36160_MOESM4_ESM.xlsx-Supp_Figure_4E-Unnamed_15
Genes (36): BANF1, CCR7, CD53, CORO1A, COX17, CTSC, EIF4A2, ENO3, ERH, FKBP1A, GLRX, GMPPA, HERC4, HNRNPDL, MIF, NAGK, NDUFAB1, PGK1, PGRMC2, PHF5A, PLS1, PSAT1, RHOG, RPL10, RPL18, RPL30, RPL34, RPL36, RPL37A, RPS12, RPS28, RPS5, SKP1, SRP9, TMEM70, UQCRH

Column: 41467_2023_36160_MOESM4_ESM.xlsx-Supp_Figure_4E-Unnamed_22
Genes (21): ANXA3, ASCC2, BKGD, CD58, CFAP74, HSPA2, KATNA1, LRPAP1, MAPK14, MYH14, NKTR, NPHP3, OXA1L, PBK, PGK2, RFC1, SDF2L1, SOD2, SYNC, TUBB3, WDR64

Column: 41467_2023_36160_MOESM4_ESM.xlsx-Supp_Figure_4E-Unnamed_29
Genes (234): AAGAB, ABHD14B, ACBD3, ADA2, ADRM1, AGPS, AGT, AKR1B1, AP1G2, AP1S1, AP3B1, APIP, APOE, APOL2, ARFGAP2, ARHGAP1, ARHGAP25, ARHGAP30, ARL6IP1, ARL8B, ARRB1, ATP13A1, ATP5F1D, ATP5MG, ATP5PD, ATP6V0D1, ATP6V1A, ATP6V1C1, ATP6V1D, ATP6V1E1, ATXN10, C9orf78, CALU, CAMK4, CARD11, CAT, CCDC47, CCDC88B, CD2, CD2BP2, CD44, CD5, CD70, CD8A, CHMP4A, CHTOP, CIRBP, CKS2, CLPX, COPS4, COPS8, COPZ1, CROCC, CSNK1A1, CTSD, CYBA, DCAF13, DCPS, DNTTIP1, DOCK11, DPM1, DPP3, DPP9, DPYSL2, DYNC1I2, EHD1, ELMO2, ELP1, ENOPH1, ENSA, ERAP2, ETHE1, EVL, FAF1, FAH, FAM50A, FAS, FBXO6, FHIP2A, FSCN1, FUS, G6PD, GAK, GBP4, GIMAP1, GIMAP5, GIMAP7, GLS, GPX4, GRWD1, GTF3C1, H1-3, HCLS1, HDGFL2, HEXB, HLA-DPA1, HLA-DQB1, HLA-DRB1, HM13, HMGCS1, HOXB3, HYOU1, ICAM3, IDH2, IFI35, IFT25, IL16, INPP4A, INTS11, ITGB7, JAGN1, JPT1, LAMP1, LAMTOR3, LNPEP, LSM1, LSM14A, MAPK3, MAPKAPK2, MAPRE2, MAT2A, MAT2B, MCRIP1, MESD, MRPL24, MVP, NAPA, NDUFA9, NDUFS6, NFATC2, NFKB2, NMI, NPTN, NRDC, NSFL1C, NT5C, OAS3, OCIAD2, OGA, OGT, OPTN, OSBPL3, OTULIN, OXSR1, PARP14, PASK, PCYT2, PEA15, PEX19, PGM2, PHPT1, PLCG1, PLEK, POLDIP2, POLE3, PON1, PPIB, PPM1A, PPP1R18, PRDX4, PRKAG1, PRRC2C, PSMD4, PTMS, PTPRCAP, RAB1A, RAB5C, RABGGTA, RALA, RANGAP1, RBM3, RDX, RFTN1, RHOT2, RIC8A, RPIA, RPS19, RRM1, RRM2, RTF2, RTN4, S100A11, SAR1A, SATB1, SCAMP2, SCFD1, SELENOH, SERPING1, SFXN3, SH2D2A, SLC25A12, SLC25A20, SMARCC1, SNRPD3, SNX12, SNX6, SPTLC1, SSBP1, STAU1, STOM, STX3, SUMF2, SYNE2, TASOR, TIMM10, TNPO2, TPD52L2, TPP1, TRAPPC3, TRIM21, TRMT112, TSG101, TXLNA, TYMP, TYMS, UBA7, UBAP2L, UBE2C, UBE2K, UBE2L6, UBLCP1, UHRF1, UPF1, USP11, VDAC2, VPS26A, VPS29, VPS33A, WASHC5, XAB2, YWHAQ, ZC3H4, ZMYND8, ZPR1

Column: 41467_2023_36160_MOESM4_ESM.xlsx-Supp_Figure_4E-Unnamed_36
Genes (255): ABCE1, ABCF1, ACO2, ACSL4, ACTN4, ACTR1A, ADK, ADO, AFG3L2, AHCY, AHNAK, ANXA2, AP1M1, AP2B1, AP2S1, APEH, ARFGAP3, ARHGEF6, ARL6IP4, ARPC2, ARPP19, ARRB2, ATG3, ATP5ME, ATP6V1B2, ATXN2L, BAG2, BAG6, BRD4, BRK1, BROX, CAB39, CALR, CAND1, CAPZA1, CAPZA2, CARHSP1, CAST, CBX5, CCDC124, CD3D, CGGBP1, CHD4, CHMP1A, CIP2A, CNOT1, CNPY2, COPA, COPB1, COPB2, COPG1, CPNE3, CPOX, CPSF1, CPSF7, CRKL, CSDE1, CSNK2A1, CSTF3, DCTN2, DCTN3, DDX23, DHCR7, DHRS7, DHX9, DIABLO, DIS3, DNAJC8, DNTTIP2, DOCK10, DOCK8, DPP4, DYNC1H1, ECHS1, EHD4, EIF2B1, EIF2S1, EIF2S2, EIF3D, EIF3J, EIF5, EML4, ENO2, EOMES, EPB41, ESYT1, ETS1, EXOC1, FASN, FHOD1, GALK1, GBF1, GBP2, GLG1, GMPR2, GNA13, GSDMD, GSTP1, HDLBP, HNRNPLL, HSBP1, HSD17B4, HSPA14, HSPA1A, IDH3G, IKZF1, IQGAP1, ISG15, KTN1, LCP2, LRRFIP1, LTA4H, MAD1L1, MAGOH, MAP2K3, MATR3, MBD2, MCM2, MCM4, MCM5, MCM6, MOB1B, MPG, MRPL55, MRPS31, MTA2, MTDH, MVD, MYO18A, NAMPT, NCAPG, NDUFA13, NDUFA6, NDUFB3, NEDD8, NELFCD, NFKB1, NIBAN1, NMT1, NPEPPS, NSUN2, NUDT1, NUP133, NUP205, OGDH, PACSIN2, PAF1, PBDC1, PCNP, PDCD10, PDCD6, PDCD6IP, PEBP1, PGD, PGM1, PKM, PKN1, PLEC, PMVK, PNN, PNPO, POLR2H, PPA1, PPP1R7, PPP3R1, PPT1, PREP, PRKACA, PRPF3, PRPF31, PSMB10, PSMB2, PSMB9, PSMD10, PTBP1, PTPN1, PTPN2, RAB10, RAB11B, RAB21, RAB8B, RAD50, RALY, RAP1GDS1, RASAL3, RBBP4, RBBP7, RBM14, RBM17, RBM39, RCC2, RCSD1, RMDN1, RNF213, RPS10, RPS6KA5, S100A10, SAFB, SAMHD1, SCAF4, SEC16A, SEC24C, SEMA4D, SF1, SF3B1, SLK, SLTM, SMARCA2, SMARCD2, SMC1A, SMC3, SNAP29, SND1, SNRPD2, SNW1, SOS1, SPAG9, SPCS1, SPN, SRP54, SRRM2, SRSF10, STAT1, STK17B, STK38, STOML2, SUCLA2, SYNE3, TALDO1, TAOK3, TBC1D10C, TBCB, TBL1XR1, THEMIS, THRAP3, TMPO, TNFAIP8, TPP2, TPR, TSC22D4, TSR1, TUBA1A, UBA3, UBA5, UBA6, UCHL5, UGP2, UNC13D, UNC45A, USO1, VPS35, WBP11, WDR82, ZC3H11A, ZMPSTE24

Column: 41467_2023_36160_MOESM4_ESM.xlsx-Supp_Figure_4E-Unnamed_43
Genes (256): AASDHPPT, ABCF2, ABI3, ACSL5, ADA, AHCYL1, AHSA1, ALYREF, ANP32A, ANXA6, APOL3, ARF4, ARHGEF2, ARL1, ARL6IP6, ARPC5, ARPC5L, ATP5MF, ATP5PO, BAZ1B, BCLAF1, BOP1, BZW1, BZW2, CAPRIN1, CASP3, CASP7, CCDC12, CCT6A, CD247, CD6, CDC73, CDK1, CDS2, CDV3, CHMP5, CNN2, COA4, COPE, COPS2, COX5A, COX7A2, COX7C, CTNNBL1, CTSW, CWC15, CWC27, CWF19L1, DAP3, DBI, DCTPP1, DDX21, DDX3X, DDX5, DHX36, DNAJA1, DNAJC7, DNAJC9, DNMT1, DUT, EBP, EDF1, EEF1B2, EEFSEC, EIF1, EIF2B2, EIF3A, EIF3B, EIF3L, EIF4A1, EIF4B, EIF4G1, EIF4G2, EIF4G3, EIF6, ELOB, EPS15L1, ETF1, EWSR1, EXOSC10, EXOSC2, EXOSC6, FASTKD4, FLOT2, G3BP1, G3BP2, GBP1, GBP5, GIMAP8, GMIP, GNAI3, GPSM3, GRK2, GSK3A, HARS1, HAT1, HCFC1, HELLS, HK2, HNRNPA3, HNRNPF, HSPA8, HSPBP1, HYPK, IK, IKZF3, ILK, ILKAP, KIAA1143, KPNA2, KPNA3, KPNB1, LACTB2, LARP1, LASP1, LGALS1, LIMD2, LSM6, LUC7L2, MAP1S, MAP7D1, MAPRE1, MICOS13, MOB3A, MRI1, MRPL13, MRPS15, MRTO4, MSN, MTAP, MTREX, NAP1L1, NBEAL2, NCAPD2, NCAPH, NCBP1, NDC80, NHERF1, NOC4L, NOL9, NOP2, NOSIP, NPLOC4, NUDT21, NUFIP2, NUP50, PABPC1, PARP4, PDCD11, PDCD5, PDCL3, PDXP, PES1, PFDN5, PFN1, PGAM5, PIN1, PIP4K2A, PITRM1, POLR2E, PPIH, PPM1G, PPWD1, PRMT1, PRPF40A, PSMA1, PSMA2, PSMA3, PSMA4, PSMA5, PSMB3, PSMB4, PSMC3, PSMC5, PSMC6, PSMD1, PSMD11, PSME2, PSMF1, PTCD3, PTMA, PUF60, QRICH1, RAB35, RAD21, RARS1, RBM12, RBM8A, RBMX, REEP5, RELA, RER1, RIOX2, RPL13A, RPL14, RPL19, RPL31, RPL38, RPL5, RPL7, RPL7L1, RPRD1B, RPS11, RPS23, RPS25, RPS26, RPS4Y2, RPSA, RSU1, RUNX1, S100A4, SAP30BP, SASH3, SEC13, SET, SFPQ, SH3BGRL3, SLC2A1, SLC43A3, SLIRP, SMARCB1, SMC2, SMC4, SNAP23, SNRPD1, SRRM1, SRSF2, SRSF4, SRSF6, SSR3, STRAP, SUPT5H, SYMPK, SYNCRIP, TBCA, TFG, THOP1, THUMPD1, TM9SF3, TMED5, TMSB10, TOR1AIP1, TPM1, TPM3, TRA2B, TRIP13, TRIR, TSN, TUBA1C, UCHL3, UFD1, USP39, VAPA, WDR12, YBX1, YWHAH

Column: 41467_2023_36160_MOESM4_ESM.xlsx-Supp_Figure_4E-Unnamed_50
Genes (228): ABHD10, ACAD9, ACADM, ACAT2, ACIN1, ACOX1, ADPRS, ALDH16A1, ALDH18A1, ANXA11, ANXA4, ANXA5, AP1G1, AP1S2, AP3D1, ARF5, ARHGAP4, ASH2L, ATOX1, ATP1B3, ATP2A3, ATP5MK, ATP5PB, B2M, BDH1, BLVRA, CASP1, CCDC86, CD3E, CDK11B, CFAP20, CFDP1, CHCHD3, CHERP, CHLSN, CMAS, COPS5, CRLF3, CRYZ, CUL1, CUL2, CUL4A, CUL4B, CUTA, CYFIP2, DARS2, DCK, DCPH1, DENND1C, DENR, DGKA, DOCK5, DOK2, DYNLRB1, ECH1, EEF1D, EFHD2, EIF1AX, EML2, EPN1, ERP29, ERP44, FAHD1, FAM120A, FBXO22, FIP1L1, FLOT1, FRYL, FTO, FUBP3, FYB1, GATAD2A, GMPPB, GPD2, GRIPAP1, GRSF1, GSS, GTF2F2, HADHA, HLA-A, HLA-E, HSDL2, HUWE1, IARS2, IDH1, IGF2R, IPO9, IVD, JMJD6, KCNA3, KRI1, LGALS3, LIG1, LOC102724023, LRRC40, LSM7, MAZ, MCCC2, MECP2, MEMO1, MPHOSPH10, MPST, MSH2, MTCH2, NAXE, NCLN, NCOA5, NDRG3, NDUFA2, NDUFB10, NDUFB11, NDUFS3, NDUFS4, NEK9, NFATC2IP, NIT2, NUDT2, NUP153, NUP160, NUP214, OAS2, OASL, OCIAD1, OSBP, OXCT1, PBRM1, PCK2, PCYOX1, PDHA1, PDS5B, PFDN4, PKM, PLAA, PLRG1, PLS3, PNPT1, POR, PPCS, PPHLN1, PPP1R8, PPP2R2A, PPP3CA, PPP5C, PPP6R3, PREX1, PRKCH, PRPF38B, PSMD5, PSMD6, PURA, QKI, QNG1, RAB11FIP1, RAB14, RAB5B, RBM15, RBM26, RBM28, RIPK1, RNASEH2B, RNPEP, RPL27A, RRP1B, RRP9, RTN3, SAFB2, SAMM50, SART1, SCP2, SCYL1, SEC63, SH3BGRL, SH3KBP1, SKAP1, SLC1A4, SLC25A1, SLC25A24, SLFN5, SNX3, SOAT1, SPCS2, SPCS3, SRSF7, STAT3, STAT5A, STK39, STT3A, STX5, STX7, STXBP3, SUCLG2, SUGT1, SUPT6H, SUPV3L1, SYAP1, TAB1, TBC1D15, TCAF2, TCEA1, TERF2IP, TFAM, TFRC, THOC3, TM9SF2, TMEM11, TMEM263, TMEM43, TMX1, TTC1, TWF2, TXNL1, TXNRD1, UBA1, UBQLN1, UBR7, UBXN1, UFL1, UPP1, UQCRQ, VDAC1, VDAC3, VPS26B, VPS4B, WDR18, WDR3, XPOT, YY1, ZYX
